Paper: PMC6436998
Source: Rummagene, which extracts columns of genes from supplementary tables. Genes are given as human symbols even where the study used another organism, and not in the table's order.

Column: v1.xml-Table_3-Gene_Transcript
Genes (6): CCL2, CCL3, CX3CL1, CXCL1, CXCL10, ICAM1
